Paper: PMC3246462
Source: Rummagene, which extracts columns of genes from supplementary tables. Genes are given as human symbols even where the study used another organism, and not in the table's order.

Column: pone.0029078.pdf-0-Gene
Genes (5): SLC7A11 SLC1A1 HPRT1 GAPDH GGT1
